Source: Rummagene, which extracts columns of genes from supplementary tables. Genes are given as human symbols even where the study used another organism, and not in the table's order.

Genes (12): ABHD6, ADGRF1, CNR1, CNR2, DAGLA, FAAH, GPR55, MGLL, NAPEPLD, PLA2G4A, PLCB1, TRPV1
Column: Data_Sheet_1.docx-1-Gene

Paper: PMC10894036
